Paper: PMC6689941
Gene lists read by software from the paper's tables and supplementary files (Rummagene). Names were converted to human gene symbols, whatever the organism studied; row order is not kept.

Column: pnas.1902513116.sd04.xlsx-DatasetS4-Unnamed_1
Genes (234): BANF1 ALCAM NECTIN1 TPPP3 TGFB2 TYK2 GLIPR2 PCDHB16 VARS1 RAP2B EXOSC2 EIF4A3 SUB1 USP10 ERBIN DNMT1 NUCLEOLIN PTX3 SPRED2 EFNB3 MRC2 FLRT1 HCFC1 LEFTY2 VAT1 FARSB GAP43 SNAP29 SLC1A3 PAPOLA SLC39A10 GPC4 GRID1 LARS1 HEPH COL26A1 CLUH MDH2 MARCKSL1 ARL15 PDLIM3 UBA2 RACK1 RTN4RL2 LRIG1 TCP1 DIS3 PNMA2 LAMB2 CDH6 BUB3 NEDD4L PTPRJ GFRA1 VPS33A EIF3L CCDC124 PLS3 SULF1 SPON1 PSMA4 HDAC1 LRFN4 NPTN NAA15 NCBP2 GPM6B CADM2 FARSA ENO2 PEBP1 CD248 NCK2 TMEM132C GNGT1 RFTN2 CD99 RPA1 NGFR CKM MANF FAT1 HAT1 CEMIP SNX3 NMT1 SDC2 BST2 CALD1 ITGB5 DNER MCM7 NAPG PODXL2 MET ADGRL3 DCHS1 MARCKS PDGFRB UBE2N AKAP12 WDR82 SULF2 THSD4 ANTXR2 SLC4A2 ACACA PLXNC1 TFG XIAP XRCC5 SMARCA4 PDGFC PRRT2 GPC6 MRTO4 GEMIN5 ADAM22 DCAF1 ITGA6 MOXD1 PUM3 COLEC12 CDC42EP4 RCC2 NTRK2 AHNAK CPSF1 CHAF1B MED17 HEBP1 PSMB3 SEMA6D CTBP1 STK10 EIF3C PLXNB2 PTPRM FAM171A2 PCID2 C12orf57 RRM1 CDH11 CTSC UCHL1 NLGN4X NID2 REPS2 NRP2 PLXNB1 PGRMC1 POLR2A ENSA DAG1 TAGLN PDXDC1 EXOSC5 CUL1 NEGR1 IGF2 NTN1 CNTN6 SLC8A2 SLC12A2 PTK7 GLA CCNYL1 RHOB VASN SNRPA1 OSTF1 OXCT1 FMNL3 EFNB1 HRAS GDPD2 CNTN5 GSTP1 IRGQ PCDH7 PLPPR3 TMEM132B PDIA3 COPE ALPL ADGRA2 PLXNA3 NEDD8 SNRNP70 GPRC5B IGDCC4 TMEFF2 PCDHGB6 COL6A2 GJA1 NLGN2 RCC1 NUP37 CDC42 LSAMP PBXIP1 FAT4 HSPG2 CNTN1 CELSR2 PCDHB2 PSMB8 ATRN ME2 CD34 TMEM119 SLC1A2 COG6 RND3 TMBIM1 SSRP1 NHERF1 WDR70 APCDD1 CDH2 SMOC1 CA11 CNTN4 SNAP23 RNMT CLU MME PALM PPP1R14B CXADR ARHGDIA COMT LGALS1 NECTIN2
